Paper: PMC13687546
Source: Rummagene, which extracts columns of genes from supplementary tables. Genes are given as human symbols even where the study used another organism, and not in the table's order.

Column: v1.xml-Table_2-Mutations
Genes (14): EGFR CDK6 CCNE1 ARID1A ERBB2 MYC PIK3CA AKT1 PTEN NF1 ESR1 RB1 FGFR2 FGFR1

Column: 41467_2026_75976_MOESM1_ESM.pdf-0-ERBB2_MET
Genes (52): FGFR2 NOTCH1 RHEB EGFR SMO TERT EZH2 IDH1 HNF1A NRAS NFE2L2 AR GNAQ GNA11 MYC RET FGFR1 BRCA1 ROS1 CDKN2A PTPN11 CCND1 NPM1 NTRK3 GNAS RHOA ATM MAPK1 JAK2 CDK6 RAF1 MPL NF1 FBXW7 DDR2 JAK3 KIT BRCA2 KRAS MAPK3 CCNE1 AKT1 ARAF SMAD4 CTNNB1 MAP2K1 CDH1 ESR1 MTOR BRAF ARID1A VHL

Column: 41467_2026_75976_MOESM1_ESM.pdf-1-TP53
Genes (20): AKT1 ERBB2 BRCA1 AR RB1 KRAS MET ARID1A BRCA2 APC PTEN BRAF SMAD4 EGFR ESR1 FGFR2 ATM NF1 PIK3CA GATA3

Column: 41467_2026_75976_MOESM1_ESM.pdf-1-TP53_1; 41467_2026_75976_MOESM1_ESM.pdf-1-TP53_2
Genes (18): PIK3CA AKT1 RB1 KRAS NF1 FGFR2 ARID1A BRAF ERBB2 BRCA2 GATA3 ATM ESR1 SMAD4 AR PTEN MET EGFR

Column: 41467_2026_75976_MOESM3_ESM.xlsx-SuppTable1_Guardant360Genes-Unnamed_0; 41467_2026_75976_MOESM4_ESM.xlsx-SuppTable2_GuardantDatabase-gene
Genes (74): GATA3 KIT STK11 PIK3CA MET FGFR1 MTOR IDH2 MAPK1 ARAF ARID1A HRAS EZH2 RET NTRK3 FGFR3 CDK6 RAF1 SMAD4 GNAS RIT1 CDK4 AR CTNNB1 VHL APC BRCA2 SMO DDR2 KRAS ATM TP53 PTEN MAPK3 CDH1 BRAF MAP2K2 JAK3 NPM1 ESR1 FBXW7 HNF1A MPL TSC1 CDKN2A NTRK1 MAP2K1 BRCA1 AKT1 GNAQ ERBB2 ROS1 FGFR2 NRAS CCND1 GNA11 RB1 JAK2 NFE2L2 CCNE1 MYC NOTCH1 NF1 ALK RHOA PDGFRA CDK12 MLH1 PTPN11 EGFR TERT CCND2 RHEB IDH1

Column: 41467_2026_75976_MOESM7_ESM.xlsx-SuppTable5_AllSerialAlterations-Unnamed_0
Genes (73): NTRK1 MYC NTRK3 NF1 SMO HNF1A NFE2L2 HRAS EGFR DDR2 ARAF KRAS MTOR JAK3 RET FBXW7 CDK6 CCND1 ALK FGFR3 CCNE1 RIT1 MAPK3 RHEB IDH2 AKT1 RB1 EZH2 BRCA1 PTEN SMAD4 CTNNB1 GATA3 CDK12 CDKN2A MET ESR1 KIT PTPN11 GNAS ARID1A CDH1 NOTCH1 VHL FGFR1 MPL TP53 MAP2K2 ROS1 CDK4 NRAS TSC1 PIK3CA GNA11 RHOA PDGFRA ERBB2 MLH1 GNAQ BRCA2 CCND2 BRAF MAPK1 AR RAF1 ATM APC JAK2 FGFR2 TERT IDH1 MAP2K1 STK11

Column: 41467_2026_75976_MOESM7_ESM.xlsx-SuppTable5_AllSerialAlterations-Unnamed_3
Genes (18): MET CDK4 KRAS MYC PIK3CA BRAF ERBB2 EGFR CCND2 KIT FGFR2 CDK6 FGFR1 CCND1 PDGFRA AR CCNE1 RAF1

Column: 41467_2026_75976_MOESM7_ESM.xlsx-SuppTable5_AllSerialAlterations-Unnamed_8
Genes (65): NF1 FGFR3 TP53 CDH1 MAP2K2 MAPK3 MLH1 CDK4 IDH1 RHOA NOTCH1 ALK KIT RB1 IDH2 MAPK1 NTRK1 ARID1A HRAS PDGFRA ROS1 TERT HNF1A DDR2 CCND1 EGFR PTEN CDK12 VHL BRCA1 APC FGFR1 CDK6 TSC1 PIK3CA RAF1 ERBB2 MYC MPL SMO CDKN2A ATM STK11 CTNNB1 RET AR NRAS NFE2L2 BRCA2 KRAS AKT1 MAP2K1 FGFR2 NPM1 CCND2 FBXW7 ESR1 MTOR CCNE1 SMAD4 BRAF GATA3 ARAF JAK3 MET

Column: 41467_2026_75976_MOESM11_ESM.xlsx-Figure_1-Unnamed_12
Genes (30): ALK ESR1 FGFR2 NOTCH1 CDK12 ARID1A ERBB2 MTOR GATA3 PIK3CA GNAS BRCA1 BRAF BRCA2 MET NF1 APC AR PTEN TP53 PDGFRA RB1 MYC KIT CDH1 ATM KRAS AKT1 SMAD4 EGFR

Column: 41467_2026_75976_MOESM11_ESM.xlsx-Figure_1-Unnamed_4820
Genes (30): GATA3 PTPN11 BRCA2 RB1 TP53 ERBB2 EGFR BRAF TSC1 ARID1A KIT FGFR1 ATM PIK3CA SMAD4 MTOR FGFR2 BRCA1 PTEN NOTCH1 APC NF1 ALK CDKN2A CDK12 GNAS AR MET PDGFRA ESR1

Column: 41467_2026_75976_MOESM11_ESM.xlsx-Figure_1-Unnamed_5330
Genes (30): TP53 BRAF AR NTRK1 PIK3CA FGFR1 STK11 CDK12 KIT NOTCH1 ATM ARID1A NF1 BRCA1 BRCA2 KRAS ERBB2 MYC EGFR AKT1 CDKN2A RB1 PTEN MET ALK MTOR APC PDGFRA FGFR2 ROS1

Column: 41467_2026_75976_MOESM11_ESM.xlsx-Figure_2-ER_Guardant-METABRIC_comparison
Genes (38): GATA3 ALK ROS1 EGFR MPL NTRK1 KRAS ATM AR CDH1 PDGFRA CDK12 ERBB2 ARID1A DDR2 MAPK1 ESR1 HNF1A GNAS PIK3CA MTOR GNAQ NPM1 PTEN EZH2 JAK3 NOTCH1 ARAF TP53 MET CDKN2A KIT APC NF1 FGFR2 JAK2 FGFR1 BRAF

Column: 41467_2026_75976_MOESM11_ESM.xlsx-Figure_2-ER_Guardant-TCGA_comparison
Genes (67): CCNE1 RHEB MAP2K2 RAF1 MPL ESR1 NF1 DDR2 SMO BRCA1 ROS1 BRAF EGFR IDH2 CCND1 NRAS CDK12 ARID1A PTPN11 MAPK3 SMAD4 GNA11 CDK6 NOTCH1 EZH2 CTNNB1 KRAS NTRK1 RHOA APC RET KIT MLH1 ALK FGFR1 GNAS CDH1 NTRK3 CCND2 HNF1A HRAS AKT1 MTOR MYC MAP2K1 PIK3CA JAK2 PDGFRA RB1 GNAQ TERT ATM ERBB2 FBXW7 BRCA2 TP53 FGFR3 MET JAK3 PTEN FGFR2 GATA3 IDH1 MAPK1 TSC1 NFE2L2 RIT1

Column: 41467_2026_75976_MOESM11_ESM.xlsx-Figure_2-HER2_Guardant-TCGA_comparison
Genes (49): GATA3 PIK3CA GNA11 RHOA EGFR TP53 NTRK3 JAK2 ERBB2 MLH1 RET BRCA2 GNAQ SMO PTEN FGFR2 NF1 RAF1 STK11 MTOR ROS1 FBXW7 SMAD4 PTPN11 GNAS ARID1A CTNNB1 NTRK1 NOTCH1 BRCA1 MAP2K2 BRAF APC EZH2 JAK3 MET NFE2L2 PDGFRA ALK ATM RB1 CDH1 AKT1 CDK12 DDR2 TSC1 IDH1 MAP2K1 ESR1

Column: 41467_2026_75976_MOESM11_ESM.xlsx-Figure_2-TN_Guardant-TCGA_comparison
Genes (52): EZH2 MAP2K2 CCND2 BRCA2 IDH2 ARID1A MYC NRAS GNA11 FGFR3 IDH1 NOTCH1 RAF1 PDGFRA NF1 DDR2 FBXW7 HRAS PTEN RET APC ATM EGFR TSC1 MAPK1 ROS1 RB1 CDH1 STK11 NTRK3 MTOR KRAS GNAQ ALK TP53 MPL CDK6 NTRK1 BRCA1 CDK12 FGFR1 GNAS PIK3CA MLH1 JAK2 RIT1 FGFR2 JAK3 ERBB2 BRAF MAP2K1 RHOA
